Source: Rummagene, which extracts columns of genes from supplementary tables. Genes are given as human symbols even where the study used another organism, and not in the table's order.

Genes (10): NRG1 EGF CTNNB1 CXCL12 VEGFA BMP2 ICAM1 AXL HMGB1 IGF1
Column: mmc1.docx-0-Senmayo_markers

Paper: PMC11342277
